Gene lists read by software from the paper's tables and supplementary files (Rummagene). Names were converted to human gene symbols, whatever the organism studied; row order is not kept.

Genes (6): C2 C3 C4A C7 PLAC8 SUPT20H
Column: nwaf430_supplemental_file.pdf-11-Atom_1

Genes (7): C2 C3 C4A C5 C7 PLAC8 SUPT20H
Column: nwaf430_supplemental_file.pdf-11-Atom_2

Genes (6): C3 C4A C5 C7 PLAC8 SUPT20H
Column: nwaf430_supplemental_file.pdf-12-A

Genes (6): C2 C3 C5 C7 PLAC8 SUPT20H
Column: nwaf430_supplemental_file.pdf-12-C_1

Paper: PMC12673572
